Gene lists read by software from the paper's tables and supplementary files (Rummagene). Names were converted to human gene symbols, whatever the organism studied; row order is not kept.

Genes (893): A1CF, ABL2, ABO, ACE, ACHE, ACP1, ACP2, ADA2, ADAM11, ADAM15, ADAM19, ADAM23, ADAMTS13, ADAMTS5, ADGRF1, ADGRF5, ADH1B, ADH4, ADH7, ADIPOQ, ADM, AFM, AGER, AGRP, AGT, AHSG, AKR1A1, ALCAM, ALDH3A1, ALPG, ALPI, ALPL, AMBP, ANG, ANGPTL1, ANXA1, ANXA2, AOC1, AP1G2, AP4M1, APBB2, APCS, APMAP, APOA5, APOB, APOBEC3G, APOL1, APOM, ARFIP1, ARHGAP30, ARL1, ARSK, ART3, ART4, ASAP2, ASCC1, ASPH, ATP1B2, ATP2A3, ATP4B, AURKB, AZGP1, AZU1, B2M, B3GALT6, B3GLCT, B3GNT2, B3GNT8, B4GALT1, B4GALT6, BACH1, BATF3, BCHE, BGLAP, BMP7, BPI, BPIFB1, BPNT2, BST1, BTNL8, C17orf78, C1GALT1C1, C1QBP, C1QC, C1QTNF1, C1QTNF3, C1QTNF5, C1R, C1RL, C1S, C1orf56, C2orf66, C4BPA, C5orf63, C6orf89, C7, C8orf33, C9, CA1, CA10, CA13, CA5A, CA6, CACNA2D3, CAMK1, CAMK1D, CASP3, CAST, CAT, CBLN4, CBR1, CBR3, CCDC126, CCL1, CCL11, CCL14, CCL15, CCL16, CCL17, CCL2, CCL21, CCL23, CCL25, CCL27, CCL28, CCL3, CCL3L1, CCL4, CCL4L1, CCL7, CCL8, CCN2, CCN4, CCNH, CD109, CD14, CD200, CD200R1, CD200R1L, CD209, CD22, CD27, CD274, CD300A, CD300C, CD33, CD34, CD36, CD3E, CD55, CD59, CD5L, CD63, CD7, CDC25B, CDH12, CDH13, CDH15, CDH3, CDH5, CDH7, CDHR5, CDON, CDSN, CEL, CEMIP2, CFB, CFH, CFI, CFP, CGREF1, CHGA, CHI3L1, CHI3L2, CHIC2, CHIT1, CHKB, CHL1, CHST1, CHST15, CKAP2, CLEC1B, CLEC2D, CLEC4C, CLK2, CLMP, CLN5, CMPK1, CNDP1, CNTN1, CNTN5, COCH, COL15A1, COL18A1, COL1A1, COLEC10, COLEC11, COLEC12, COPS2, COX8A, COXFA4L3, CPA2, CPA4, CPB1, CPB2, CPVL, CPZ, CREB3L4, CREG1, CRIPTO, CRISP2, CRLF1, CRP, CRTAM, CRYBB2, CSF1, CSF2RB, CSGALNACT2, CSMD1, CST3, CST4, CST5, CST6, CST7, CST8, CTF1, CTRB1, CTSA, CTSB, CTSC, CTSF, CTSH, CTSS, CTSZ, CTXN3, CUZD1, CX3CL1, CXCL10, CXCL11, CXCL16, CYTH2, DAPK2, DBNL, DCBLD2, DCK, DCUN1D5, DEFB1, DEFB119, DHX38, DHX8, DKK1, DKK3, DKK4, DKKL1, DLL1, DNAJB9, DNAJC30, DOCK9, DPEP2, DPP7, DPT, DRGX, DSG2, DUSP4, DUT, DYNAP, DYNLRB1, EBI3, ECE1, ECH1, ECM1, EDAR, EDN2, EFEMP1, EFNB1, EFNB3, EGF, ELAPOR2, ELL, EMC1, EMC4, ENDOU, ENG, ENPP5, ENPP7, ENTPD1, ENTPD5, ENTREP1, EPHA1, EPHB2, ERAP1, ERAP2, ERLEC1, ERLIN1, ERMAP, ERO1A, ERO1B, ERVV-1, ESAM, ESR1, ETHE1, EVA1C, EXTL2, F11, F13B, F5, F7, FABP1, FAM163A, FAM171B, FAM177A1, FAM20A, FAM3B, FAM3D, FARS2, FAS, FCER2, FCN1, FCN2, FCRL3, FCRL4, FCRL6, FETUB, FGF19, FGF2, FGF23, FGFBP3, FJX1, FKBP6, FLNA, FLRT2, FLRT3, FLT4, FN1, FNDC5, FRK, FRZB, FST, FURIN, FUT3, FUT5, FUT9, GAA, GAL, GBP6, GCK, GDF11, GDF5, GDI2, GEM, GFRA2, GFRAL, GGH, GJA1, GLCE, GLTPD2, GNAI3, GNLY, GNMT, GNRH1, GNRH2, GOLM1, GORAB, GOSR1, GOT1, GP1BA, GP5, GP6, GPC1, GPC5, GPD1L, GPHA2, GPNMB, GPR135, GPX7, GRAMD1C, GRB14, GRB7, GRID2, GRN, GRP, GSTA4, GSTM1, GSTO1, GSTP1, GXYLT1, GZMB, H6PD, HAAO, HAVCR1, HBEGF, HDGF, HGF, HIBCH, HJV, HMGN1, HNRNPC, HP, HPGDS, HPSE, HRG, HS6ST1, HSP90B1, HSPA1L, HSPA6, HSPB1, IBSP, ICAM1, ICAM2, ICAM5, ICOSLG, IDO1, IDUA, IFI16, IGF1, IGF1R, IGF2R, IGFBP1, IGFBP3, IGFBP7, IGFL3, IGFLR1, IGLL1, IL11RA, IL12RB1, IL13RA1, IL15RA, IL16, IL17RA, IL17RD, IL18, IL18R1, IL18RAP, IL19, IL1R1, IL1R2, IL1RAP, IL1RN, IL21, IL23R, IL25, IL27, IL27RA, IL31, IL33R, IL36A, IL3RA, IL5, IL6R, IL6ST, IL7, IL7R, IMPDH1, IMPDH2, INHBC, INPP5B, INSR, ISG15, ISLR2, ISM1, ITIH1, ITIH3, ITSN1, JAG1, JAK2, JAKMIP3, JAM2, KCNIP1, KDR, KIAA1549L, KIN, KITLG, KLHL13, KLK11, KLK12, KLK13, KLK7, KLKB1, KLRC3, KMT2C, KNG1, KYNU, LAMA4, LAMC2, LCMT1, LCN10, LCT, LDLR, LDOC1, LECT2, LGALS3, LGALS4, LGALS9, LHB, LIF, LIFR, LILRA4, LILRA5, LILRB4, LILRB5, LIPN, LMAN2L, LPA, LRP11, LRPAP1, LRPPRC, LRRC15, LRRC4C, LRRK2, LRRN1, LSAMP, LTBR, LY9, LYZ, LYZL2, M6PR, MAD1L1, MAGEA10, MAN1A2, MAN1C1, MAN2B2, MANBA, MANF, MANSC1, MANSC4, MAP2K2, MAP2K4, MAPKAPK2, MAPKAPK3, MAPKAPK5, MASP1, MATN4, MBL2, MCAM, MED1, MET, METAP2, METTL1, MFAP2, MFGE8, MGA, MGAT2, MGP, MIA, MICALL2, MIF, MLN, MMP1, MMP10, MMP8, MMP9, MPO, MRM3, MSLN, MST1, MT1F, MTPAP, MTRF1L, MUC1, MUL1, MXRA7, MYCT1, MYORG, NAAA, NAALAD2, NAGPA, NAP1L2, NAPB, NAT1, NCAM1, NCAM2, NDUFB4, NDUFS4, NEGR1, NELL1, NEO1, NFASC, NGFR, NID1, NID2, NMB, NOTCH1, NPC2, NPFF, NPIPB3, NPPB, NPTX1, NPTX2, NPTXR, NQO1, NR1D2, NR1H2, NRCAM, NRP1, NRP2, NRSN1, NRXN1, NSDHL, NTM, NTN1, NTN4, NTRK3, NUDT12, NUDT16L1, NUDT9, OAF, OAS1, OBP2B, OCRL, OLFM1, OPALIN, OSMR, PAM, PARP16, PAXIP1, PCBD1, PCDH10, PCDHA7, PCDHB4, PCDHGC5, PCOLCE, PCSK7, PCYOX1, PDCD1LG2, PDCD5, PDE5A, PDIA3, PDIA5, PDK1, PDZK1IP1, PEAR1, PENK, PF4V1, PGK1, PGLYRP1, PGLYRP2, PGM1, PGRMC2, PI3, PIR, PKDCC, PKLR, PLA2G12B, PLAU, PLAUR, PLEKHA7, PLXNC1, PMP2, PNLIPRP2, POFUT2, POFUT3, POGLUT1, POGLUT3, POMC, POMGNT2, PON1, POSTN, PPA1, PPBP, PPID, PPIL2, PPP2R3A, PPT1, PRCP, PRDM1, PRDX6, PRELP, PREP, PRKCSH, PRLR, PROC, PROK2, PRRG1, PRSS2, PRSS22, PRSS27, PRXL2A, PSAP, PSAPL1, PSD, PSD2, PSG5, PSMA1, PSMB1, PSME1, PTGDS, PTGFRN, PTHLH, PTN, PTPN4, PTPRH, PTPRU, PUF60, PXYLP1, QDPR, QPCTL, QSOX1, QSOX2, RAB14, RAB35, RAB6B, RABEPK, RAET1E, RARRES1, RARRES2, RASA1, RCAN1, RECQL, REG1A, REG3G, RELB, RELT, RET, RETN, RFESD, RFNG, RGMA, RGMB, RGS19, RHPN2, RIC3, RIDA, RLBP1, RMDN1, RNASE1, RNASE2, RNASE4, RNASE6, RNF128, RNF13, RNF8, RNPEP, ROR1, RPIA, RPN1, RPRD1A, RRM1, RRM2B, RSPO3, RTN4R, S100A13, S100A4, S100A5, S100A7, SAA1, SCARA5, SCARF1, SCARF2, SCG3, SCUBE1, SEC11C, SEC13, SECTM1, SELE, SELENOS, SELL, SELP, SELPLG, SEMA3A, SEMA3C, SEMA3G, SEMA4D, SEMA5A, SEMA6A, SERPINA1, SERPINA11, SERPINA12, SERPINA3, SERPINA4, SERPINA9, SERPIND1, SERPINF1, SERPING1, SF1, SFRP2, SFTPB, SH2D1A, SHANK3, SHISA3, SHMT1, SIGIRR, SIGLEC11, SIGLEC12, SIGLEC14, SIGLEC6, SIRPB1, SIRPG, SIRT2, SLAMF7, SLC22A16, SLC35G2, SLC5A8, SLC6A14, SLITRK3, SMIM9, SMOC1, SMPDL3A, SMR3A, SNCA, SOCS3, SOD2, SPACA3, SPARCL1, SPATA20, SPINK2, SPINK6, SPINT1, SPINT2, SPINT3, SPOCK2, SPOCK3, SPON1, SPTAN1, ST3GAL1, ST3GAL6, ST6GALNAC1, STAR, STIM1, STK16, STOM, STX10, STX1A, STX7, SULF2, SULT1E1, SUMF1, SURF1, SVEP1, SYTL4, TAPBPL, TBCA, TCN1, TCN2, TEK, TEX29, TF, TFRC, TGFB1, TGFBI, THBS2, THSD1, TIE1, TIMP1, TIMP2, TIMP3, TIMP4, TMED10, TMEM132A, TMEM132B, TMEM132D, TMEM190, TMEM87B, TMPRSS11D, TNC, TNFAIP6, TNFRSF11A, TNFRSF11B, TNFRSF1B, TNFSF11, TNS2, TOM1L1, TOR1AIP1, TP53, TPPP2, TPSG1, TPST1, TPST2, TREM1, TREML1, TST, TXNDC12, TXNDC15, TXNDC5, UCMA, UNC5D, UROS, VAV1, VCAM1, VEGFA, VPS29, VSIR, VTN, VWA2, VWC2, VWF, WARS1, WDR1, WFDC1, WFDC5, WFIKKN2, XCL1, XG, XPNPEP2
Column: Table_3.csv--id_exposure

Genes (853): A1CF, ABL2, ABO, ACE, ACHE, ACP1, ADA2, ADAM11, ADAM15, ADAM19, ADAM23, ADAMTS13, ADAMTS5, ADGRF1, ADGRF5, ADH1B, ADH4, ADH7, ADIPOQ, ADM, AFM, AGER, AGRP, AGT, AHSG, AKR1A1, ALCAM, ALDH3A1, ALPG, ALPI, ALPL, AMBP, ANG, ANGPTL1, ANXA1, ANXA2, AOC1, AP1G2, AP4M1, APBB2, APCS, APMAP, APOA5, APOBEC3G, APOL1, APOM, ARFIP1, ARHGAP30, ARL1, ARSK, ART3, ART4, ASAP2, ASCC1, ASPH, ATP1B2, ATP2A3, ATP4B, AURKB, AZGP1, AZU1, B2M, B3GALT6, B3GLCT, B3GNT8, B4GALT1, B4GALT6, BACH1, BATF3, BGLAP, BMP7, BPI, BPIFB1, BPNT2, BST1, BTNL8, C17orf78, C1QBP, C1QC, C1QTNF1, C1QTNF3, C1QTNF5, C1R, C1RL, C1S, C1orf56, C2orf66, C4BPA, C5orf63, C6orf89, C7, C8orf33, C9, CA1, CA10, CA13, CA5A, CA6, CAMK1, CAMK1D, CASP3, CAST, CAT, CBLN4, CBR1, CBR3, CCDC126, CCL1, CCL11, CCL14, CCL15, CCL16, CCL17, CCL21, CCL23, CCL25, CCL27, CCL28, CCL3, CCL3L1, CCL4, CCL4L1, CCL7, CCL8, CCN2, CCN4, CCNH, CD109, CD200, CD200R1, CD200R1L, CD209, CD22, CD27, CD274, CD300A, CD300C, CD33, CD34, CD36, CD3E, CD55, CD59, CD5L, CD63, CD7, CDC25B, CDH12, CDH13, CDH15, CDH3, CDH5, CDH7, CDHR5, CDON, CDSN, CEL, CEMIP2, CFB, CFH, CFI, CFP, CGREF1, CHGA, CHI3L1, CHI3L2, CHIC2, CHIT1, CHKB, CHL1, CHST1, CHST15, CKAP2, CLEC1B, CLEC2D, CLEC4C, CLMP, CLN5, CMPK1, CNDP1, CNTN5, COCH, COL15A1, COL18A1, COL1A1, COLEC10, COLEC11, COLEC12, COPS2, COX8A, COXFA4L3, CPA2, CPA4, CPB1, CPB2, CPVL, CPZ, CREB3L4, CREG1, CRIPTO, CRISP2, CRLF1, CRP, CRTAM, CRYBB2, CSF1, CSF2RB, CSGALNACT2, CSMD1, CST3, CST4, CST5, CST6, CST7, CST8, CTF1, CTRB1, CTSB, CTSC, CTSF, CTSH, CTSS, CTSZ, CTXN3, CUZD1, CX3CL1, CXCL10, CXCL11, CXCL16, CYTH2, DAPK2, DBNL, DCBLD2, DCK, DCUN1D5, DEFB1, DEFB119, DHX38, DHX8, DKK1, DKK3, DKK4, DKKL1, DLL1, DNAJB9, DNAJC30, DOCK9, DPEP2, DPP7, DPT, DRGX, DUSP4, DUT, DYNAP, DYNLRB1, EBI3, ECE1, ECH1, ECM1, EDAR, EDN2, EFEMP1, EFNB1, EFNB3, EGF, ELAPOR2, ELL, EMC1, ENDOU, ENG, ENPP5, ENPP7, ENTPD5, ENTREP1, EPHA1, EPHB2, ERAP1, ERAP2, ERLEC1, ERLIN1, ERMAP, ERO1A, ERVV-1, ESAM, ESR1, ETHE1, EVA1C, EXTL2, F11, F13B, F5, F7, FABP1, FAM163A, FAM171B, FAM177A1, FAM20A, FAM3D, FARS2, FAS, FCER2, FCN1, FCN2, FCRL3, FCRL4, FCRL6, FETUB, FGF19, FGF2, FGF23, FGFBP3, FJX1, FKBP6, FLNA, FLRT2, FLRT3, FLT4, FN1, FNDC5, FRK, FRZB, FST, FURIN, FUT3, FUT5, FUT9, GAA, GAL, GBP6, GCK, GDF11, GDF5, GDI2, GEM, GFRA2, GGH, GJA1, GLCE, GLTPD2, GNAI3, GNLY, GNMT, GNRH1, GNRH2, GOLM1, GORAB, GOSR1, GOT1, GP1BA, GP6, GPC1, GPC5, GPD1L, GPHA2, GPNMB, GPR135, GPX7, GRAMD1C, GRB14, GRB7, GRID2, GRN, GRP, GSTA4, GSTM1, GSTO1, GSTP1, GXYLT1, GZMB, H6PD, HAVCR1, HDGF, HGF, HIBCH, HJV, HMGN1, HNRNPC, HP, HPGDS, HPSE, HRG, HS6ST1, HSP90B1, HSPA1L, HSPA6, HSPB1, IBSP, ICAM1, ICAM2, ICOSLG, IDO1, IDUA, IFI16, IGF1, IGF1R, IGF2R, IGFBP1, IGFBP3, IGFBP7, IGFL3, IGFLR1, IGLL1, IL11RA, IL12RB1, IL13RA1, IL15RA, IL16, IL17RA, IL17RD, IL18R1, IL18RAP, IL19, IL1R1, IL1R2, IL1RAP, IL1RN, IL21, IL23R, IL25, IL27, IL31, IL33R, IL36A, IL3RA, IL5, IL6R, IL6ST, IL7, IL7R, IMPDH1, IMPDH2, INHBC, INPP5B, INSR, ISG15, ISLR2, ISM1, ITIH1, ITIH3, ITSN1, JAG1, JAK2, JAKMIP3, JAM2, KCNIP1, KIAA1549L, KIN, KITLG, KLHL13, KLK11, KLK12, KLK13, KLK7, KLRC3, KMT2C, KNG1, KYNU, LAMA4, LAMC2, LCMT1, LCN10, LCT, LDLR, LDOC1, LECT2, LGALS4, LGALS9, LHB, LIF, LIFR, LILRA4, LILRA5, LILRB4, LILRB5, LIPN, LMAN2L, LPA, LRP11, LRPAP1, LRPPRC, LRRC15, LRRC4C, LRRK2, LRRN1, LSAMP, LTBR, LY9, LYZ, LYZL2, M6PR, MAD1L1, MAGEA10, MAN1A2, MAN1C1, MAN2B2, MANBA, MANF, MANSC1, MANSC4, MAP2K2, MAP2K4, MAPKAPK2, MAPKAPK3, MAPKAPK5, MASP1, MATN4, MBL2, MED1, MET, METAP2, METTL1, MFAP2, MFGE8, MGA, MGAT2, MGP, MIA, MICALL2, MIF, MLN, MMP10, MMP8, MMP9, MPO, MRM3, MSLN, MST1, MT1F, MTPAP, MTRF1L, MUC1, MUL1, MXRA7, MYCT1, MYORG, NAAA, NAALAD2, NAGPA, NAP1L2, NAPB, NAT1, NCAM2, NDUFB4, NDUFS4, NEGR1, NELL1, NEO1, NFASC, NGFR, NID1, NID2, NMB, NOTCH1, NPC2, NPFF, NPIPB3, NPPB, NPTX1, NPTX2, NPTXR, NQO1, NR1D2, NR1H2, NRCAM, NRP1, NRP2, NRSN1, NRXN1, NSDHL, NTM, NTN1, NTN4, NTRK3, NUDT12, NUDT16L1, NUDT9, OAF, OAS1, OBP2B, OCRL, OLFM1, OPALIN, OSMR, PAM, PARP16, PAXIP1, PCBD1, PCDHA7, PCDHB4, PCDHGC5, PCOLCE, PCSK7, PCYOX1, PDCD1LG2, PDCD5, PDE5A, PDIA3, PDIA5, PDK1, PDZK1IP1, PEAR1, PENK, PF4V1, PGK1, PGLYRP1, PGLYRP2, PGM1, PGRMC2, PI3, PIR, PKDCC, PKLR, PLA2G12B, PLAU, PLAUR, PLEKHA7, PMP2, PNLIPRP2, POFUT2, POFUT3, POGLUT1, POGLUT3, POMC, POMGNT2, PON1, POSTN, PPA1, PPBP, PPID, PPIL2, PPP2R3A, PPT1, PRCP, PRDM1, PRDX6, PRELP, PREP, PRKCSH, PRLR, PROC, PROK2, PRRG1, PRSS22, PRSS27, PRXL2A, PSAP, PSAPL1, PSD, PSD2, PSG5, PSMA1, PSMB1, PSME1, PTGDS, PTGFRN, PTHLH, PTN, PTPN4, PTPRH, PTPRU, PUF60, PXYLP1, QDPR, QPCTL, QSOX1, QSOX2, RAB14, RAB35, RAB6B, RABEPK, RAET1E, RARRES1, RARRES2, RASA1, RCAN1, RECQL, REG3G, RELB, RELT, RET, RETN, RFESD, RFNG, RGMA, RGMB, RGS19, RHPN2, RIC3, RIDA, RLBP1, RMDN1, RNASE1, RNASE2, RNASE4, RNASE6, RNF128, RNF13, RNF8, RNPEP, ROR1, RPIA, RPN1, RPRD1A, RRM1, RRM2B, RSPO3, RTN4R, S100A13, S100A4, S100A5, S100A7, SCARA5, SCARF1, SCARF2, SCG3, SCUBE1, SEC11C, SEC13, SELE, SELENOS, SELL, SELP, SELPLG, SEMA3A, SEMA3C, SEMA3G, SEMA4D, SEMA5A, SEMA6A, SERPINA1, SERPINA11, SERPINA12, SERPINA3, SERPINA4, SERPINA9, SERPIND1, SERPINF1, SERPING1, SF1, SFRP2, SFTPB, SH2D1A, SHANK3, SHISA3, SHMT1, SIGIRR, SIGLEC11, SIGLEC12, SIGLEC14, SIGLEC6, SIRPB1, SIRPG, SIRT2, SLAMF7, SLC22A16, SLC35G2, SLC5A8, SLC6A14, SLITRK3, SMIM9, SMOC1, SMR3A, SNCA, SOCS3, SOD2, SPACA3, SPARCL1, SPATA20, SPINK2, SPINK6, SPINT1, SPINT2, SPINT3, SPOCK2, SPOCK3, SPON1, SPTAN1, ST3GAL1, ST3GAL6, ST6GALNAC1, STAR, STIM1, STK16, STOM, STX10, STX1A, SULF2, SULT1E1, SUMF1, SURF1, SVEP1, SYTL4, TAPBPL, TBCA, TCN1, TCN2, TEK, TEX29, TF, TFRC, TGFB1, TGFBI, THBS2, TIE1, TIMP1, TIMP2, TIMP3, TIMP4, TMED10, TMEM132A, TMEM132B, TMEM132D, TMEM190, TMEM87B, TMPRSS11D, TNC, TNFAIP6, TNFRSF11A, TNFRSF11B, TNFRSF1B, TNS2, TOM1L1, TOR1AIP1, TP53, TPPP2, TPSG1, TPST1, TPST2, TREM1, TREML1, TST, TXNDC12, TXNDC15, TXNDC5, UCMA, UNC5D, UROS, VAV1, VCAM1, VEGFA, VPS29, VSIR, VTN, VWA2, VWC2, VWF, WARS1, WDR1, WFDC1, WFDC5, WFIKKN2, XG, XPNPEP2
Column: Table_4.csv--id_exposure

Genes (56): AKT1, AKT2, AKT3, BANK1, BLK, BLNK, BTK, CD19, CD2, CD200R1, CD22, CD27, CD38, CD4, CD5, CD79A, CD79B, CD81, CEP70, CR2, CXCL9, DNMT3A, F9, FCGR2B, FCGR3A, FCGR3B, FCRLA, FYN, HGFAC, HLA-A, IFITM1, IGLL1, IGLL5, JCHAIN, LOC102723407, LYN, MME, MS4A1, NCAM1, PAX5, PIK3CA, PIK3CB, PIK3CD, PIK3R1, PIK3R2, PIK3R3, POU2AF1, PTPN6, PTPRC, SIRPA, SPN, SYK, TCL1A, VAV1, VAV2, VPREB1
Column: Table_12.csv--node1

Genes (58): AKT2, AKT3, BLK, BLNK, BTK, CD19, CD2, CD22, CD27, CD38, CD4, CD5, CD79A, CD79B, CD81, CEP70, CR2, CXCL9, DNMT3A, F9, FCGR2B, FCGR3A, FCGR3B, FCRLA, FYN, HLA-A, IFITM1, IGLL1, IGLL5, JCHAIN, LOC102723407, LYN, MME, MS4A1, MS4A3, NCAM1, PAX5, PIK3CA, PIK3CB, PIK3CD, PIK3R1, PIK3R2, PIK3R3, POU2AF1, POU2F1, PROC, PTPN6, PTPRC, SIRPA, SPN, SYK, TCL1A, TCL1B, VAV1, VAV2, VAV3, VPREB1, VPREB3
Column: Table_12.csv--node2

Genes (5): ABO, CD209, CD27, TIMP4, VWF
Column: Table_13.csv--exposure_id

Paper: PMC11069303 (part 2 of 2)
